Gene lists read by software from the paper's tables and supplementary files (Rummagene). Names were converted to human gene symbols, whatever the organism studied; row order is not kept.

Genes (5): C3, C5, C7, C9, C12orf57
Column: NIHMS1980772-supplement-Supporting_Info2.pdf-0-C10

Genes (6): C12orf57, C7, C3, C6, C9, C2
Column: NIHMS1980772-supplement-Supporting_Info2.pdf-0-C6

Paper: PMC11003450
